Paper: PMC11323771
Gene lists read by software from the paper's tables and supplementary files (Rummagene). Names were converted to human gene symbols, whatever the organism studied; row order is not kept.

Column: SRT-30-e13908.nxml-TABLE_7-Biomarker
Genes (5): COL1A1, HMGB2, MLANA, MPZL3, SPINK5
